Paper: PMC10362680
Source: Rummagene, which extracts columns of genes from supplementary tables. Genes are given as human symbols even where the study used another organism, and not in the table's order.

Column: 12894_2023_1292_MOESM3_ESM.docx-0-gene
Caption: Additional File Table S2: Data of differentially expressed genes
Genes (447): MKX, SYNPO2, NXPH3, THBS1, FBN2, TMEM178A, PDE3A, ADAM23, MOGAT2, SNAI3, SPINK4, SPRR2G, KLK6, IBSP, GJB2, CNTNAP2, CMKLR2, NHERF4, SNX22, FLNC, TNNI2, MUC4, KRTAP5-10, SCG2, KRTAP2-3, KRT14, CCL7, THBD, SLC5A1, EMP1, CHRDL2, OVGP1, ITGBL1, TEKT5, NGF, CXCL6, MRGPRX3, F2RL2, CYP4F2, TNC, TBC1D10C, TRPS1, OLFML2A, DSC3, RAB23, CD8B, ZNF469, DHRS9, ZFPM2, PCDH18, GALNT5, BOC, COL6A3, ALDH1L2, BDKRB1, PPP2R2C, CYTL1, SULF2, COL2A1, SFRP1, TM4SF1, KRT16, KRTAP5-8, PI3, SCEL, TSPAN7, UGT2B15, SPTSSB, CACNA2D1, INHBA, CSDC2, RNF224, AREG, DCHS1, TENM3, PTHLH, KPNA7, KIRREL1, CCL24, ABCA12, PKP1, LAMC2, VCAN, GBP6, AMY2B, TBX4, SORCS2, GCNT3, COL11A1, COL1A2, HPSE2, TMEM59L, SLC22A3, FOXC2, ARL14, SOX7, TFF2, EREG, PPM1N, GPR37, SPP1, FN1, SPRR2F, SUGCT, PCSK9, CSPG4, KRT75, TBX1, CAV1, STC1, AHNAK, JAM3, SELL, CASQ2, ORM2, CDX1, NRG1, SPON1, IL20RB, BHMT, CPS1, PXDN, ANKRD1, NID2, SH3GL3, ROR1, C8orf88, GZMM, CD96, MYH11, FGFBP1, CLSTN2, ADAMTS9, RASL10A, PGLYRP3, ACTG2, CEMIP, HRH3, TREM1, SERPINB5, CTSV, WFDC12, RASSF9, TNS1, LAYN, CDH11, COL17A1, RPTN, HGF, HYAL1, ADAMTS16, ODAPH, FGF19, IL1B, BTNL9, ATP6V0A4, PTGDR2, PRR33, CCL15, ANK1, MMP3, SULT2B1, PLPPR1, LY6G6C, GOLGA8B, PPBP, DSG3, SPOCD1, CYP4F12, BTBD16, S100A7A, NKD1, CPXM2, TRIM31, S100A7, OSMR, NRP2, GSDMB, FGF7, ANXA1, CRTAC1, CNTN1, HSPB8, SGCD, SYNDIG1, COMP, PCP2, MMP13, TCEAL2, OGN, EVA1A, C2orf66, LEAP2, SLC7A11, EGFR, PRSS12, RAB26, PLIN5, UNC5C, ATP12A, COLQ, DENND2C, TCHH, ZNF737, C6orf15, GULP1, SLC2A12, STEAP1B, EDAR, CDH17, ERVV-2, ITGA5, WNT5B, PTX3, LRTM1, LRFN2, KRT34, DSC2, SLC2A3, DSP, HSD17B2, ASB5, SPRR2E, APCDD1L, MSRB3, KRT1, SHD, PRKG1, IL13RA2, SORBS1, ACP7, CRYAB, FHL1, COL14A1, AHNAK2, FAM133A, CCN3, KRT79, GRM3, B3GAT1, SYNC, KRT20, KANK4, KLK5, ADAMTS15, PTPRD, PCP4, KLK13, SPRR1B, SLC47A2, CDH13, ANPEP, SCNN1G, CASP14, TAC3, CYP4F8, INHBB, SPINK1, AIFM3, TSHZ3, KRTAP5-9, CLXN, SPRR2A, POU5F1, MAOB, KLK8, MYADM, MT1A, GREM1, GOLGA8A, IGLON5, KLK11, VSNL1, SCN4B, FAM110B, KLK12, ACSM6, TESC, IL36RN, COL3A1, ABCA4, KRT78, GFPT2, KLK10, DSG1, BEX1, MMP9, CCN4, CDH16, PLAU, PVALB, ZNF365, PF4V1, EFHD1, RHEX, NUDT11, CHODL, CPED1, IL24, ITGA11, DES, GAS1, KEL, RBP1, FOXD1, SPRR2D, HMGA2, IGSF21, PCDHGC3, CPXM1, SYNM, ENPP1, SLC10A6, BNC1, SH3RF2, KRT6A, CNN1, SPRR4, AQP7, SLAMF9, NLRP7, ANGPT1, SH2D5, RTL9, SDR9C7, CCDC198, CCDC80, ZNF521, GPR18, ACTC1, PACRG, LRRC15, SHISAL1, TENT5B, TGM1, CTSE, CDA, THBS2, RAET1L, MN1, ISLR, ZBED2, CES1, KRT4, ITPKA, NPBWR1, PLPP7, TUBAL3, SFTPA2, MALL, PTGIS, TDRD12, FNDC1, GRAMD2A, TTR, TGFB2, AKR1B15, ZNF683, TF, CXCL5, CRH, NUDT10, GKN1, FAP, MDGA1, WNT7A, SOST, FAT2, SYT8, ACSBG1, DAB1, TGFBI, CYP26B1, HTR7, SERPINB7, LOX, CCN5, TCEAL5, HAND2, MYLK, PGF, DUSP15, SBSN, BCHE, GLI2, LAMA2, KRT6B, TNXB, CALD1, KLK7, PDGFRA, HKDC1, TFF1, TPPP, PPP1R14C, ACAN, SLC39A14, TENM2, HSPA4L, GXYLT2, HES6, TTC6, PLN, TPPP3, COL10A1, ADAM19, TLL1, LEMD1, PAQR6, SRPX, COL8A1, MSLN, COL5A2, WNT11, KRT6C, CASQ1, PDLIM3, SHROOM1, FIBCD1, HMCN1, RNASE7, NTRK2, ADAMTS12, KRT5, CD109, NOG, HMGCS2, KITLG, LRRC38, TMPRSS11A, CCER2, CST6, MYOCD, CSF3, MAP2, PCSK1, HSPB7, SERPINB2, KCNH6, PEG10, NKX1-2, EFEMP1, VAT1L, ASPG, COL5A1, ITGA2, ARSJ
